Gene lists read by software from the paper's tables and supplementary files (Rummagene). Names were converted to human gene symbols, whatever the organism studied; row order is not kept.

Genes (7): GJA1, GJA10, GJB1, GJB2, GJB3, GJB6, GJC2
Column: nihms-1737580.nxml--Gene

Paper: PMC8432592
